Gene lists read by software from the paper's tables and supplementary files (Rummagene). Names were converted to human gene symbols, whatever the organism studied; row order is not kept.

Genes (11): BBS9, C12orf57, C2, C3, C4A, C5, C6, C7, C9, PLAC8, SUPT20H
Column: fnut-12-1571473.nxml-Table_1-No_of_code

Paper: PMC12052560
